Paper: PMC3981744
Gene lists read by software from the paper's tables and supplementary files (Rummagene). Names were converted to human gene symbols, whatever the organism studied; row order is not kept.

Column: v1.xml-TABLE_1-Gene_name; v1.xml-TABLE_2-Gene_name
Genes (6): ADGRF3 ADORA1 MEP1B MUC13 OXTR SCTR
